Paper: PMC9297641 (part 86 of 92)
Source: Rummagene, which extracts columns of genes from supplementary tables. Genes are given as human symbols even where the study used another organism, and not in the table's order.

Column: 12920_2022_1306_MOESM3_ESM.xlsx-GO_gene_sets_used_in_the_GSEA-Unnamed_404
Caption: Additional file 3. GO and KEGG gene sets used in the GSEA
Genes (110): PLEKHF1, CD36, AOC3, KLHL22, TWIST2, ALX3, CCDC40, JOSD1, MYH3, KRTAP1-3, CD40, UCK1, PEX19, THAP7, BMPR1A, NDUFB11, SRP54, GNG8, MTMR4, TGFBR2, PARS2, GCC2, STEAP4, C8G, MSH2, SULT1E1, BPHL, FZD9, SOD2, SYP, OFD1, GJA10, ADIPOQ, HMGA2, WNT3, C1orf35, STATH, SYNJ1, CD19, UNC93B1, IFT140, ACTR8, MCTP1, SREBF1, LMOD3, FGFRL1, CLOCK, CUL2, AP3D1, SVIL, CALB2, FASLG, DYNLL1, SRP9, TTC7A, CEP57, MKKS, SCNN1G, CD40LG, VPS13D, TNFRSF10B, TBX15, COG1, SLC39A13, ALMS1, UGT8, SEH1L, TNNI3, CD9, ANTXR2, SNRPB, NDUFS1, PLK4, ZBTB16, ADAR, GDF3, PJA2, RASAL1, CTBP1, AAAS, VIP, PRLR, CHRNA4, OGT, EIF4G3, PDCD5, FXR2, VAMP2, CDC73, NR1D2, CELSR1, NCOA3, PDLIM7, CD14, VPS37B, TYROBP, YWHAH, ACTN2, PHOX2B, DYRK1A, LACRT, IQGAP1, CDK5R1, STX16, GANAB, FZD8, ACSL4, BBS1, SMARCA4, CST3

Column: 12920_2022_1306_MOESM3_ESM.xlsx-GO_gene_sets_used_in_the_GSEA-Unnamed_405
Caption: Additional file 3. GO and KEGG gene sets used in the GSEA
Genes (111): RECQL5, RPH3AL, TNFRSF10A, VANGL1, RPS29, FSD1, MDM4, ARHGEF5, FGFR3, ACOX2, WNT5B, UBE3B, APBA3, TECTA, USP15, PITX1, UTP14C, RNF14, YEATS4, ATP6V0A2, USF1, ARL13B, BSCL2, ACOX1, CLMN, AURKB, SEMA3E, EDEM1, RPS17, BRSK2, SIL1, IQSEC1, SH3PXD2A, ARHGAP12, CXCR4, SOCS6, JUP, SNX3, VASP, TFDP1, CALM1, CDC23, IMMP2L, RAD21, ARID1A, ZDHHC12, MCOLN1, YWHAZ, SYNJ1, COPS2, CCL2, LDB3, NDUFB3, PCDHGB4, TNFSF18, UBE2T, PIGM, DNM2, TIMM22, CDC42, SRP68, FYRD1, B4GALT6, NPL, MEGF10, SCYL1, CREBBP, FAT4, BRIP1, MTMR2, KCNK6, UBE2N, ZFP36L1, MS4A1, ACSL4, CALCB, TSPAN7, KRIT1, CUL4B, RAE1, NXN, NUP85, MCM5, SORD, RNF125, C3, STX11, COL2A1, STYX, RYR1, WHR1, LDHA, SYT12, RIPK1, SHARPIN, B3GNT5, UROS, KIAA0586, SULT1A3, REV3L, CUBN, PLCG2, EXT2, ATP13A3, LITAF, WFS1, ATRN, FZD9, JAM3, ATP8B4, CUL1

Column: 12920_2022_1306_MOESM3_ESM.xlsx-GO_gene_sets_used_in_the_GSEA-Unnamed_406
Caption: Additional file 3. GO and KEGG gene sets used in the GSEA
Genes (108): ACOX3, SLC10A7, TCOF1, PCCA, DNAJC5, NEU1, SOX7, CHRM3, KCTD17, SQSTM1, TBX22, HMGA2, CCDC22, SRP72, SPATA2, DOK3, ABCA4, AXIN1, YWHAB, KIF15, C3AR1, ZMYND15, CLN3, CYP2R1, MIXL1, DCHS1, TLR4, AP4E1, CNTNAP1, SOCS5, PNKP, RAB11A, IFT74, CD83, CLCN7, NR1D1, IL27RA, BSN, PPFIBP2, MCM5, LRPPRC, CTR9, CD38, PGAP1, CALM1, TFDP2, PNPT1, PICK1, RAD51C, RDH12, GAMT, RNF122, TSN, ARL3, SEMA5A, CCL3, JAG1, ECE1, PPP1R9B, SQLE, STAT3, KLF11, B4GALT5, ROCK2, HIP1R, CFLAR, VCL, CD14, SUPV3L1, NCOA3, ABHD14B, SLC22A4, RPS6KA5, RNF125, ERBB3, CASQ1, SLIT2, CD40, CPNE6, FGFRL1, STX10, ZFYVE19, USP3, VAV1, CDC42, CALCA, SEMA3B, G6PC3, ZBTB17, TNFSF13, CORO7, RERE, FOXC1, ADIPOQ, ST6GALNAC5, BCL10, CKAP5, VANGL1, CROCC, VPS13B, HDAC9, MST1, NCOR1, TGFBI, PTPN22, RPS29, COL2A1, VPS33A

Column: 12920_2022_1306_MOESM3_ESM.xlsx-GO_gene_sets_used_in_the_GSEA-Unnamed_407
Caption: Additional file 3. GO and KEGG gene sets used in the GSEA
Genes (104): FOSL1, CUL7, CDK5R2, CALCR, CPNE6, FEZ1, C5, SEC23A, MTRR, CBR4, NRAS, CRLF1, MID2, CD40, TRIM21, SCO2, PTGES2, DDHD2, DVL3, ITCH, STARD3NL, UCHL1, PSRC1, ELMO3, PRR7, KLF4, ACSS1, SRD5A1, DPF3, KIF23, CD40LG, RAPSN, NPEPPS, SEH1L, GBF1, TSNAX, ELOVL3, CBL, TGFB1, SYT7, CDKL1, GDF3, CNOT12, TGM3, YWHAE, PABPC4, TRIM2, RCE1, CD74, NF1, USP7, CAPN1, SMARCB1, TAOK2, BRIP1, MKKS, AK2, CXCL12, GUCA1B, KREMEN1, RIC3, CD36, MMP28, PPFIBP1, WASL, TTLL4, VNN1, MPL, DOCK6, GALNS, HLA-DPB1, FAT4, ITGB1BP1, BECN1, PLAA, VANGL1, NCOR2, SLC7A3, SFI1, CDH1, CCNB1, LMX1B, RPL35, ZFP36L2, CDC25B, TAT, PTEN, PPT2, BCORL1, TERT, CD22, FGF23, CD81, VEGFA, BCL11B, NTRK1, PPP1R9B, PDGFRA, CTSF, VAV2, SPAG9, ZC3H12A, CPNE3, ECEL1

Column: 12920_2022_1306_MOESM3_ESM.xlsx-GO_gene_sets_used_in_the_GSEA-Unnamed_408
Caption: Additional file 3. GO and KEGG gene sets used in the GSEA
Genes (105): TGDS, TDRD3, TGFBR2, OFD1, BRIP1, FKBP14, HEXB, CPNE6, NXN, BAG4, CD79B, VIL1, RDH12, CD28, IL2RG, WRN, PPFIA4, NUP214, SET, BCAR3, CLSTN3, EXTL3, PRP4K, HUWE1, TLE6, CALM3, CDH23, NPHP1, TM9SF4, SGPL1, TIAM1, ZC3H12A, CAPNS1, PLAG1, ABCG1, CYBRD1, CDC25C, CHD4, PIGO, IQGAP1, MYLK2, CEP290, PLA2G7, CTDP1, FADD, PARP10, WDR54, ADPGK, DOCK6, CRADD, TCOF1, BCOR, SCARB1, KEAP1, NAV3, CDC23, SLC22A13, PRDX1, SLC25A19, IFT140, CTBP1, WWOX, HLA-B, WDR4, SMN2, CBLB, SLC29A3, AP3D1, VCL, EOMES, CDC42, RASA2, IL21R, C5AR1, SRD5A2, SLC6A18, PLAA, TDG, WAS, PAX2, ZNRF3, SSB, LRRC56, NDFIP1, CD80, THBS1, SEMA7A, YWHAE, CD79A, SLIT2, DUSP26, MST1, TARBP2, ADARB1, ALKBH1, HYLS1, CALCB, TKTL1, RAD21, YWHAG, VPS4B, GNA14, ATN1, CTR9, CDC14B

Column: 12920_2022_1306_MOESM3_ESM.xlsx-GO_gene_sets_used_in_the_GSEA-Unnamed_409
Caption: Additional file 3. GO and KEGG gene sets used in the GSEA
Genes (105): KCTD17, EIF2AK3, CLEC7A, BAG3, HYLS1, HDAC9, CACNA1B, XRCC4, CUL7, BMPR1A, INPPL1, OGT, TASP1, FRMPD4, TNF, WIPF1, CYP2R1, STAM, GM2A, USP27X, ADAMTS10, NTN1, PICK1, AKR1D1, EEA1, SLC12A6, RPL35, KLHL22, PIGS, FOSL1, ESPL1, RAB11A, NAV1, DKK1, PPFIA1, WNK1, NHERF1, VCP, CD86, BRAF, RAF1, IRS4, THBS3, PRRT1, SH2B1, ACTN1, GRAP2, RECK, SAFB2, PER2, ADPGK, DDX54, SCARB2, DNAL4, DNAJC5, JAG1, SREBF1, FZD7, SYP, WEE1, HGS, KEAP1, SAMD9, LRIG2, RPL31, CALCA, SEMA5A, CD74, CDC14A, COL18A1, NIPA1, PARG, YWHAH, TAF15, CAMK2D, BCL10, ADNP, SH3BP2, VEGFA, NOG, RFWD3, GNA14, FZD1, RTP4, LZTR1, CHUK, SLC4A4, XRCC1, TWIST1, SESN2, TNFRSF1B, PEX26, TCOF1, SNX4, ARHGEF5, NRP1, DDX6, ZFP36L1, TGFBR2, CAV1, CCND3, BRCA2, KIF14, CLTC, CALM1

Column: 12920_2022_1306_MOESM3_ESM.xlsx-GO_gene_sets_used_in_the_GSEA-Unnamed_410
Caption: Additional file 3. GO and KEGG gene sets used in the GSEA
Genes (107): ITGB1BP1, NXN, FZD6, OGT, CDC5L, PADI6, WNT3, LONP2, KLC4, PKP4, TXNDC5, HAP1, NR1D1, YWHAZ, RNF168, CD59, VIL1, LAT2, ABCC9, ORMDL3, TNFRSF1A, PLCB3, TAF9, CDC42, PLOD3, RHOT2, MYH11, GBF1, BGN, THSD4, TASP1, POFUT3, SCO2, CCR2, KIAA0753, THBS1, CASP3, SV2A, RSAD2, FANCG, TLN1, NTN1, CD80, LRSAM1, XRCC3, NCOA3, GDF15, EIF2B4, SESN2, SUOX, GALNS, LAMA2, CCNB2, MECP2, IL10, CD79A, FGFRL1, CAMK2B, PACS1, CD36, NKD1, VPS25, CFLAR, EXOSC9, NCOA4, CAV3, ROCK2, SAMD9, TMPRSS3, RAD21, FZD3, RFWD3, HNMT, KMO, BUB1B, ALPL, PRR7, RPS6KA3, ACTN2, FGF3, RIN1, LIG4, THOC5, FBXO7, CD79B, IQGAP1, POP1, RAB11FIP3, LZTS2, CD68, FAT4, UBA52, TNFSF8, GRPEL1, KLHL7, CNGB1, SEC24D, CALCR, PPM1D, MAFK, DDX6, GSC, BBS1, MYH9, RPS6KA4, ZMPSTE24, MED25

Column: 12920_2022_1306_MOESM3_ESM.xlsx-GO_gene_sets_used_in_the_GSEA-Unnamed_411
Caption: Additional file 3. GO and KEGG gene sets used in the GSEA
Genes (106): RBM8A, EIF2B2, CD86, SPHK1, CD81, RUNX3, DLG3, KNTC1, CA1, PCSK9, BTF3, VPS4B, TIA1, NPFF, BRIP1, HDAC4, PLA2G10, HADHA, COLQ, NDUFS3, HYAL3, FZD7, HK1, TSPAN14, TP53, CUL3, RREB1, PIGO, CHSY1, CEP350, PSTPIP2, UBB, CYBRD1, EHMT1, PIK3R1, SIX3, CCM2, NOL3, PIK3R3, VWF, CD63, CLOCK, GGPS1, MYD88, RASA1, GDF5, PLA2G6, CDK5R1, RAB11FIP4, TSPYL5, LY86, MKS1, CHAF1B, MPDU1, ENTPD6, LMOD3, NR1H4, XBP1, MYOT, NCOA4, WWOX, MED12, SYT8, PRDX1, GYPC, BCORL1, MAP6D1, RIN3, ATG12, UBP1, CTR9, CD69, FANCG, RAB11A, ACTG1, CD79B, CA2, IQGAP1, CALM2, EFTUD2, MSN, BUB1B, MASTL, FANCA, ISCU, HMGA2, SKI, CBR4, WNT7A, CNGB1, AGL, CASK, MGAT2, CDH1, PACS1, SYT12, RNF125, SURF1, RPS17, CNTNAP1, GPR55, SLC29A3, RPL31, VPS13B, KALRN, G6PC3

Column: 12920_2022_1306_MOESM3_ESM.xlsx-GO_gene_sets_used_in_the_GSEA-Unnamed_412
Caption: Additional file 3. GO and KEGG gene sets used in the GSEA
Genes (104): BAG4, CLDN5, CDK5R1, PAQR8, SLC25A12, CDC16, FBF1, RPS27, TBXAS1, HK1, C1QBP, BRIP1, TMTC4, RPL13, CACNA1H, CALM3, TP53BP2, SCO2, TNKS, ZFYVE19, ZBP1, IL27RA, STAR, TASP1, SCYL1, ATP6V1A, KRTAP1-5, TARBP2, STK40, CD81, CCS, FANCA, GNAS, BGN, CDH1, CKAP5, CUL1, ACOX2, ARID1A, ACVR1, CACNA1D, NEK9, XRCC5, PMS1, LAS1L, SMARCB1, CD74, PIGO, PANX1, TNFSF8, TMEM70, PRDM6, GNPTG, CREBBP, NUP88, VHL, CACNA2D2, FEZ2, NDFIP1, PNKP, ERCC2, SMO, SMC3, PSTPIP1, WAS, ERCC4, ARHGEF7, ABCG1, RPS26, NDUFA10, TUBB3, BRSK2, SNAP23, TLR4, HDAC4, ACAD11, CALM1, SLC9A1, NUP85, C1QA, POF1B, VGLL4, DTNBP1, ARHGAP24, MID2, RBM10, ERCC3, YWHAH, CEP170, DHX16, CA2, CDC42, SLC4A4, EIF2B5, ABCB4, TLE6, PCYT1B, CAMP, TBC1D5, CDK6, CAV3, VAV2, GSC, UBC

Column: 12920_2022_1306_MOESM3_ESM.xlsx-GO_gene_sets_used_in_the_GSEA-Unnamed_413
Caption: Additional file 3. GO and KEGG gene sets used in the GSEA
Genes (100): CALM3, ABCD3, CAPN1, USP9X, LSM10, PHKA1, CUL7, CACNB3, WASL, PTP4A1, TMEM25, ATP1A3, PIGO, TMEM127, CDC20, UBA52, SAMD9L, CDH1, WNT1, SPTLC1, ATP1A1, TNXB, SH3GL1, DDR1, SMOC1, CHMP7, EXOC8, TPST2, CD79A, ACTG2, PPM1D, ACTL6A, MYCBPAP, DOCK6, TRRAP, SHANK3, TEP1, RPS27, PNPT1, CD33, SRD5A2, ASAH1, PIGL, UNG, ALG10, PEX19, FEZ1, FOXH1, PEX1, MYOCD, SPTA1, PORCN, PRDX2, CALD1, COL9A2, PAX4, NAPA, IL2RG, SLC6A9, ZFYVE16, ALKBH7, SOS2, ANGEL2, RIMS2, KRTAP9-2, SLC25A11, VEGFA, CD36, AXIN2, DYRK1A, BRSK2, FANCB, TNF, SULT2B1, SEMA6D, SEC23B, MAP3K14, CASP3, ITM2C, SGPL1, SOD1, DUSP6, ARL3, YES1, CCNB1, LGR5, PPM1F, PDE8B, HDAC11, GMFG, TOX, MAP7, FECH, ABCC3, HMGN3, CPNE1, NCOA4, HLA-DPB1, TBP, RPS17

Column: 12920_2022_1306_MOESM3_ESM.xlsx-GO_gene_sets_used_in_the_GSEA-Unnamed_414
Caption: Additional file 3. GO and KEGG gene sets used in the GSEA
Genes (93): PPP1CB, TBL1X, PHOX2B, ALMS1, CDC25B, CNOT12, ERCC1, IL2RB, IL27RA, HMGCL, VAMP3, HIRA, VPS33A, BAIAP3, HSD3B7, CALR, PHGDH, OPA1, TPM1, WNT7A, RSPO3, DYRK2, ARHGEF2, FBXL4, ARSB, ANXA9, PRC1, SLC6A9, CD151, PPM1D, ZNF598, PIGY, POLR1A, NEXN, VIL1, APLN, LDHA, CALM2, ZAP70, TM7SF2, FZD5, TERT, TWIST2, MST1, CNGB1, PIGB, VEGFB, ZNF703, NF1, HEXB, ALG8, CASP6, SYP, BRIP1, BRSK2, ACOX2, RPS27, ULK2, MVK, CD79B, TPST1, PIK3C2A, GNPAT, DALRD3, LIN7A, RUVBL1, BAP1, ADIPOQ, TPR, CCM2, CSTB, GCC2, HIP1R, EPX, ASMTL, CDC6, GLI3, IFT140, RASSF2, SCARB1, GALNT2, KALRN, LRP8, CAMK1, UPP1, RASA2, BAIAP2L2, ATXN1, DUSP26, CAV1, MAD2L1BP, EED, CAMK2D

Column: 12920_2022_1306_MOESM3_ESM.xlsx-GO_gene_sets_used_in_the_GSEA-Unnamed_415
Caption: Additional file 3. GO and KEGG gene sets used in the GSEA
Genes (98): CAV2, CDC27, RTTN, SLC6A9, NDST2, LITAF, CD47, DALRD3, CRADD, BRSK1, CXCR4, VCP, PIAS1, ADIPOR2, RASSF5, PPP1CB, DGAT2, ERLIN2, HAP1, TAOK2, GAB2, PARN, ERBB3, PIP5K1A, MFAP5, MRPS34, BRIP1, XBP1, GP9, ZP3, RAB9A, SH2B1, NUP107, NRAS, RHOT2, EPM2AIP1, CPZ, UBE3B, BCORL1, YWHAB, PER2, BBS2, TBC1D5, CD84, SETDB2, INS, CCND2, KGD4, PDGFD, NTN1, ZNF354A, PPFIA3, TPM2, SEMA3E, IDH1, CAPN2, ACOX3, PACS1, SMN1, FGF23, MAPK8IP1, IARS2, TSEN34, CREBBP, ANAPC1, HELLS, WNT2, BYSL, YTHDC1, B3GALNT2, CAMK2D, GFI1B, VIM, ATP11C, KLHL21, CRISPLD2, SPTBN4, CLIC5, GNPTG, BAZ1B, ACSS1, AP3B1, CCT6A, CBFA2T3, PGS1, EDEM1, CDK5RAP3, JAG1, APP, TPH1, RUNX1, GSC, CHEK2, SLC25A4, BMF, VPS13B, ACAT1, TSC1

Column: 12920_2022_1306_MOESM3_ESM.xlsx-GO_gene_sets_used_in_the_GSEA-Unnamed_416
Caption: Additional file 3. GO and KEGG gene sets used in the GSEA
Genes (97): ATAD3B, CD38, SPTLC2, BTRC, MAP3K6, OSBPL2, CUL7, TMEM127, DCC, NDFIP1, ZNF622, TUFM, THAP7, SMAD4, CNBP, PEX26, NHERF1, MRRF, TRIM44, CDK5R1, TIA1, LZTR1, MTG1, ZMIZ2, NF1, TANC1, FOSL1, SEMA3B, NR1D1, DNAJA3, TAGLN2, RBM10, CENPE, TECTA, JAG1, HIC1, NDUFS3, SOX7, ZNRF3, ARHGEF10, CD81, IL1RAPL1, D2HGDH, KIAA0586, RNF135, RND2, CDC42, CDH1, BBS4, FARP2, BRSK2, PAX4, NOL3, TPM4, ATRX, TP53INP1, CPNE6, YWHAZ, PNKP, VIM, RASA2, WNT7A, ECE1, TBX19, ALG14, DGAT2, GTF2E2, SHANK3, SYNJ1, SNX17, YWHAE, RASA1, PTCH2, CDC20, SLC5A6, RUNX1, PHKA1, GDPD3, ECM1, CAT, DOC2B, ACAT1, ZFAND1, SVIL, CHST1, CDC14B, CHEK2, BAP1, DOCK6, SLC25A28, LAPTM5, EXT1, WAC, LRSAM1, CD74, PDE5A, GUCA1B

Column: 12920_2022_1306_MOESM3_ESM.xlsx-GO_gene_sets_used_in_the_GSEA-Unnamed_417
Caption: Additional file 3. GO and KEGG gene sets used in the GSEA
Genes (94): SEMA5A, WNT7B, KIAA0319, KRAS, TPR, CALM3, PKMYT1, ALG14, CDC14A, TBPL1, CAV1, BUB1, SLC4A4, OGT, IL33, TIAL1, MID2, CAPN3, BRIP1, ALG2, RFWD3, NMNAT1, MAPRE2, CCNB1, SOCS1, LOC102724197, CXCL14, NDEL1, SLCO2A1, ADIPOQ, PICALM, NKD1, METRN, PHGDH, YWHAG, KIF14, KIFC2, DOCK6, GRWD1, PLA2G7, CASP3, BLTP1, LZTFL1, DNAJC6, HMGA2, ARHGEF5, MAFB, ZMPSTE24, ZFP36, FLII, EXT2, SPPL2A, CACNA1H, SNRPN, DHX16, PRPH, CD302, IDH1, DYSF, RPS29, GAB2, PQBP1, MCEE, TFAP2A, KIF3B, CACNB3, NOLC1, RAB11FIP3, RP1L1, CTR9, SNAP29, LONP2, APTX, COPA, SH2B1, DOC2A, AMT, MITF, PPP3CA, C19orf12, SYT8, CD40, CTDP1, PRAM1, RAPSN, VIP, CCND3, CALR, TMEM79, CTBP1, STK36, NR1D1, TXN, AKR1C3

Column: 12920_2022_1306_MOESM3_ESM.xlsx-GO_gene_sets_used_in_the_GSEA-Unnamed_418
Caption: Additional file 3. GO and KEGG gene sets used in the GSEA
Genes (93): PRRT2, ARID1B, JPH4, CDC25A, NR1D1, TXNRD1, JAM3, DIXDC1, ERCC6, ARMC2, PITPNM1, ELMO1, TTN, ACTN4, CDAN1, VANGL1, TSPAN10, TIMELESS, LAS1L, MANBA, DDR1, MAD1L1, RAB3GAP1, UCHL1, DGAT1, TGFBI, ACTG2, SLC25A12, XPO1, CD40, FANCG, PPM1F, IQSEC2, CAT, DDHD2, TOP2A, ANGEL2, DIAPH3, NCOA1, BRCA2, POFUT3, SYTL4, SLC29A3, LRRC2, CREB3L1, IL10, ACOX2, YWHAH, TERT, KIAA0319, PLOD3, L3MBTL2, PPP1R15B, PICALM, DPP9, IKBKG, CDK10, WNT11, SYAP1, FADD, YARS2, VAMP1, CNTNAP1, AKAP12, BBS12, ITCH, CLEC2B, RUNX1, ADAMTS10, FZD3, TYMS, RPL23, PKD2L1, CD81, CALR, AP3D1, FASTKD4, CALCR, LZTS2, ABHD1, CDC42, IFT20, FZD5, BFSP2, TTC12, HYAL2, SLC23A2, BRPF1, EDNRB, MAPRE2, EIF2B5, FGA, ADCK2

Column: 12920_2022_1306_MOESM3_ESM.xlsx-GO_gene_sets_used_in_the_GSEA-Unnamed_419
Caption: Additional file 3. GO and KEGG gene sets used in the GSEA
Genes (93): CALM1, TMEM79, FZD9, MSN, SDCCAG8, SETDB2, PHOX2B, PDGFB, MCFD2, TUBB2A, FBLN5, RAE1, ATP6V0A2, AP4M1, UGDH, CBFB, PUM1, FBXO31, IMMP2L, GALNT4, ISG15, FLNA, COL4A3, ATAD3A, PARN, DCHS1, ARPC5L, MAP4K4, TBX18, CEP135, UBA52, HOXD13, KCNAB2, GUCA1C, PIK3CA, ABHD8, BGN, WT1, IDH1, DPAGT1, NR2E1, MAPRE2, NTRK1, SOX13, DGKD, HADHA, COLEC11, ACVR1B, GDF3, RPS20, YWHAB, SLC6A9, CDC42, SLCO2A1, SUCLG2, MAPK8IP1, CAMK2D, EBF3, PNPT1, IL17RC, CALR, PPP3CA, BRSK1, WASL, PKMYT1, AXIN2, FCHSD2, BRIP1, CBFA2T2, MAFB, NTNG2, NIPBL, GALNT2, MTA1, OGT, RPS27, MED12, LBX2, PIP5K1A, FANCB, TOP2B, DCLRE1A, CDH1, MAPKAPK2, BAP1, NRAS, SSNA1, KIF15, YWHAZ, CD33, CXCR4, KIAA0586, TM9SF4

Column: 12920_2022_1306_MOESM3_ESM.xlsx-GO_gene_sets_used_in_the_GSEA-Unnamed_420
Caption: Additional file 3. GO and KEGG gene sets used in the GSEA
Genes (87): RHOT2, RAC1, U2AF1, C5AR1, CBFB, HUWE1, XBP1, DHCR24, ERF, AP3D1, TEAD2, MED12, LGR5, TRIM11, ARSJ, RAE1, SLC4A8, SYT7, LPIN2, CROCC, PLA2G6, PPP3CA, PRKAR1A, PYGL, STK36, ABCG1, GM2A, SOCS1, CST7, GTF2E2, CCNF, C19orf12, PUM1, CACNB3, GPR101, EIF2B5, CDC25B, SRY, DEGS1, B4GALT4, UCN, OTX2, MAPRE2, CASP8, AIFM1, MRC2, TUBG1, BCL10, INA, PPP1R9B, SLC16A7, PICK1, CTBP1, ARL3, HDAC10, NR1H4, RASA2, CD40LG, PANK2, DYNLL1, USP2, SLC35B4, HLA-DPB1, PIWIL1, CAPN3, ING5, WDR4, YWHAH, MARS2, SUCLA2, ADAM15, KLF4, LATS1, RHOA, ACTA2, FZD9, ATP6AP1, MKKS, XRCC4, ZC3H12A, CTR9, ATN1, UQCRC1, CNFN, ATG5, VKORC1, FGFRL1

Column: 12920_2022_1306_MOESM3_ESM.xlsx-GO_gene_sets_used_in_the_GSEA-Unnamed_421
Caption: Additional file 3. GO and KEGG gene sets used in the GSEA
Genes (88): SLC10A7, UBA52, SLIT2, SLMAP, CCR2, HAP1, LUZP1, CBR4, PRKACA, CDC42, GMPS, CTR9, TUFT1, TSSK6, TRAPPC2, RAB11A, CACNA2D2, TNIK, SLFN11, ITCH, UQCRFS1, PLA2G10, G6PC3, SURF1, CDC25C, CDC23, MKKS, CTBP1, SNRPB, PEX12, HUWE1, MRPL49, CNOT8, ESPL1, NCK2, CAPG, B4GALT3, ADAMTS4, RSPO3, HSD17B3, IRS2, APH1B, TP53I13, NDUFS3, PYGL, ATG5, SEMA6D, FZD9, DHODH, OGDH, ADIPOR2, POLR3H, HNMT, SLCO2A1, KIF15, MYOT, IL10, PKP4, OFD1, MED25, TMEM25, PDCD5, CEP290, CD68, MID1, TRIM5, PARG, PDLIM1, MYH3, RABGAP1L, TUBB3, YWHAZ, TRMT5, PTDSS1, RGN, PCCB, AP3B2, SPTLC1, CD276, NUMB, PDXK, NEK1, PPP1R3B, CAV1, DYRK1B, TOMM40L, CD47, NEXN

Column: 12920_2022_1306_MOESM3_ESM.xlsx-GO_gene_sets_used_in_the_GSEA-Unnamed_422
Caption: Additional file 3. GO and KEGG gene sets used in the GSEA
Genes (89): CREG1, TRIM46, SLC45A3, ZDHHC12, MAPK8IP3, ANGEL2, TBX22, CASP2, RREB1, LIG4, CALM2, CASQ1, CAPN3, TTC19, NDST2, KCNN4, SYT12, UBA52, ITGB1BP1, RFWD3, YARS2, VIM, KRTAP9-4, ARHGEF2, TMEM67, B4GALT2, CEP164, ACTN1, RPAIN, WNK1, SOCS5, CUL4B, VPS4B, PMP22, ATPAF2, GNS, RUVBL1, SLC4A8, UQCRH, ZFP36, AP3B2, LRRK1, SART3, LRP5, ZBP1, ZW10, OR4F29, TSPAN7, NR1H4, FXR2, ELOVL4, CASP10, BSCL2, C19orf12, GCM1, NTN1, BBS4, MYOCD, GNA14, PLEKHF1, PDXK, ARHGAP25, MRPL49, CXCR4, HEXA, RAF1, MBD4, SETBP1, PCGF6, CDH1, SIM1, CTBP1, CD151, LPGAT1, ACTN2, BRCA2, NEK9, LZTS2, IL17RC, MKKS, SURF1, CRADD, CDC27, GUCA1B, ARID1B, BRSK2, MAFK, RNASET2, CD3E

Column: 12920_2022_1306_MOESM3_ESM.xlsx-GO_gene_sets_used_in_the_GSEA-Unnamed_423
Caption: Additional file 3. GO and KEGG gene sets used in the GSEA
Genes (86): BUB3, CD28, RPP21, DYNLL1, LATS1, AIFM1, CDC42, IQCB1, FAT4, ARHGEF2, SLC4A11, TTC19, KRTAP4-3, ATAD1, TRIM24, ACVR2A, FBXO38, VBP1, RP1L1, MAPRE2, B3GALT4, NEK1, GPR101, SMAD4, CAPZA1, GBA1, SMARCA4, CSDE1, RAF1, ECEL1, REPS2, LEPR, NRP1, KLF11, ACTG2, DEGS1, RPH3AL, EIF4H, ATG5, JPH4, KYNU, HPS6, CALM3, ZW10, SLC38A5, ZDHHC14, FZD5, CHD6, CD40, MYLK2, IFT20, NPHP1, RUNX1, VPS33A, CKAP5, MVK, CHST1, ATAD3A, NCOA3, CD74, KIAA0586, UPK1B, ACTN2, VPS25, RAB11A, SETD1A, UCN, MRPL33, SLC4A4, MOCS2, IVD, RNF125, COG1, NUBPL, MAP3K7, DLG4, GPC1, SEMA7A, PIGT, DHTKD1, XYLB, BRCA2, TGM1, UTY, CASP3, PRKRA

Column: 12920_2022_1306_MOESM3_ESM.xlsx-GO_gene_sets_used_in_the_GSEA-Unnamed_424
Caption: Additional file 3. GO and KEGG gene sets used in the GSEA
Genes (83): CD81, SLC45A3, CD44, PARP9, KRTAP3-3, NUP133, MMP2, PPFIA4, NDUFB10, NRIP1, MECR, SLIT2, GPRASP3, CUL1, UMOD, IQGAP1, SLC10A7, MCOLN1, FH, SHANK3, PDCL3, MID1, QKI, RPS27, ZNF503, COL4A3, CBL, CD38, CD74, NPFF, CLN3, CHUK, EBF3, MYH9, FGA, NSDHL, OGDH, CDC16, NKD1, VCAM1, FANCB, CASP10, CTBP1, WNT5B, DEDD, SETD3, RNASEH1, IDH2, SERF1A, NR1H4, LMBRD1, CBS, USH2A, VIM, MCFD2, SCARB2, TMEM67, KMO, CHD4, OBSCN, ACTN4, ATXN1, ADNP, RNF40, VPS37B, MYO1E, FEZ2, MON1A, AURKB, B3GALNT1, CAV2, KIAA0586, RPL26, PGAP1, RPS29, ZFP36, CALML4, PPP1CB, SLC1A3, PAPSS2, BTG2, SOCS2, CEP290

Column: 12920_2022_1306_MOESM3_ESM.xlsx-GO_gene_sets_used_in_the_GSEA-Unnamed_425
Caption: Additional file 3. GO and KEGG gene sets used in the GSEA
Genes (84): CD151, ZC3H12A, VPS13B, NUP133, PEX12, TGM3, CCNA2, JRK, MDH2, SOX10, FGFRL1, KCNAB1, RPS6KA5, ARL3, FAT4, RAD51C, NTRK2, CUBN, SPAG9, RNF125, GNPAT, MTRF1, SEMA3E, B3GALT2, CAPZA2, GPR68, VAMP8, CFLAR, PPFIA1, SLC12A8, TFR2, SETDB1, CDK5R1, CD5, XRCC4, CNBP, ACTN1, PAPSS1, SECISBP2, TMEFF1, CSPP1, VPS4B, BANF1, CIITA, CHMP4C, PLA2G6, NRP1, COL14A1, ZNF541, PCCB, RND2, ERCC1, PLEKHN1, LMO4, GPHN, CRX, MPL, HAVCR2, MECP2, HPS6, SLFN11, TGDS, BRCA2, TRIM2, XPO1, ADIPOR2, RCSD1, TOX, FEZ1, FXR2, CACNA2D4, CAPN13, VIP, SGPL1, NDEL1, CAV1, TPRKB, MATR3, RPL35, FBXL4, AKR7A2, EIF2AK3, USP11, CASQ1

Column: 12920_2022_1306_MOESM3_ESM.xlsx-GO_gene_sets_used_in_the_GSEA-Unnamed_426
Caption: Additional file 3. GO and KEGG gene sets used in the GSEA
Genes (83): AKAP1, CAT, NHERF1, MYOM1, TMEM67, CDK5R1, CSDE1, SLC25A12, B3GALT1, CBFB, DYNC2H1, FGF3, UBAP1, PAX4, TFR2, JPH4, COG1, PRAM1, VKORC1, CASP8, MRPL49, ZDHHC11, SLC6A8, ARID1A, KLF4, SKI, CD38, GAB2, CAPZB, AMN, RARB, DSP, KLF7, DHX16, PARP10, RHOA, RNF40, RAB3D, FAT4, XRCC5, SLIT2, MKKS, FCHSD2, GTF2E2, DVL3, ALPL, ARSB, LBX2, TRPV1, RAB3GAP1, NOG, EIF4E2, EXT1, B4GALT7, NDEL1, RP1L1, DGKZ, HOXD13, FGFRL1, SPHK1, BRF1, CCNA1, MUS81, ZNF536, CCNA2, CEP164, THRA, APOL4, GPR174, DLGAP2, CAV1, NR2F2, GUCA1B, MICAL2, ZW10, UAP1L1, MAPKAPK2, LINS1, BBS4, DGAT1, FTO, OR51E2, ING5

Column: 12920_2022_1306_MOESM3_ESM.xlsx-GO_gene_sets_used_in_the_GSEA-Unnamed_427
Caption: Additional file 3. GO and KEGG gene sets used in the GSEA
Genes (82): ADIPOQ, ANXA11, FGFRL1, CCNB1, SMOC1, RBM20, MECR, LGR5, TSPAN7, BUB3, CHMP7, BAG5, KATNAL2, TLR4, BRMS1L, SNX4, CLTCL1, TASP1, LDB1, IARS2, FTO, MMRN2, DAP3, F5, WWOX, RASA1, SPTBN2, PPT2, CIDEC, PJA2, RUNX1, SPECC1, GTF2H5, DGUOK, RIPK1, FASTKD3, CD3G, ATAD1, SF1, CASP9, ADNP, UNC5C, LRIG2, HK1, CAMK2B, CD14, DGKE, RBM8A, PTP4A2, CUL1, CACNA1H, RAPSN, NHERF4, TRIP13, TNKS, SGPL1, FYRD1, MEGF8, GTF2E2, GJB1, SGCE, GPR65, PLA2G4C, HDAC4, VCL, EOMES, STX7, CKAP5, CBFA2T3, STK17B, PIGN, G3BP2, NR1D1, CPNE6, RPL31, ROCK2, BCORL1, DOCK8, FAT4, WFS1, LMOD3, GPAA1

Column: 12920_2022_1306_MOESM3_ESM.xlsx-GO_gene_sets_used_in_the_GSEA-Unnamed_428
Caption: Additional file 3. GO and KEGG gene sets used in the GSEA
Genes (80): CBS, ZW10, PPM1D, HK1, PREPL, JAM3, LMOD3, LRIG2, GPR35, ESPN, CDC42, XRCC4, OTOF, GFI1B, AURKB, PEX3, ALDH5A1, PSMF1, IRS2, CALM1, FOXH1, DPM1, SHANK3, GPR174, CLOCK, HUWE1, CHRNA3, USP9X, HYLS1, ADM2, CD44, SNAP23, BTG2, ARHGEF7, VIM, SLC22A13, GALNS, TRAF7, ITK, BBS12, CAPZA1, NEU1, DPF2, NEK8, SLA2, TIMELESS, SKI, MKKS, KIAA0319, SLC12A5, RFWD3, GNAS, CNOT8, NHERF1, MADD, MEGF8, TSEN2, PDLIM7, CBFA2T3, PCGF5, DOCK6, HELLS, CAPN3, SIM1, ZFP36, WDR1, STK17A, CAV3, NEIL1, TMTC4, WNT10B, TJP2, NXN, MRPL19, SAMD9, CCNB1, HIRA, LRBA, PTCH2, SNX3

Column: 12920_2022_1306_MOESM3_ESM.xlsx-GO_gene_sets_used_in_the_GSEA-Unnamed_429
Caption: Additional file 3. GO and KEGG gene sets used in the GSEA
Genes (79): KCNK6, GPR35, DDO, SLC25A4, RHOA, SLC35A3, SMOC1, CALD1, SNAP29, MAFA, IFITM1, FANCG, CD28, RFWD3, FEZ1, HK1, MKRN3, PARP9, ARHGAP18, CCND3, PRKACA, PMS1, AKR1C3, TACSTD2, SECISBP2, MMP21, BBS1, AARSD1, CDC27, ING5, AURKB, NUP88, SIGLEC5, PTTG1, BMPR1A, ELOF1, TJP2, THOC1, DYSF, ITK, CALM3, MTMR2, CARD11, PHOX2B, DALRD3, CTBP1, ZIC2, FXR2, DPM2, TAOK2, AP3B1, BAP1, VWF, ADAR, SLC9A7, CLN3, CLEC6A, SCEL, GAD1, MKS1, RB1CC1, DCHS1, RNF10, NUDT18, GPSM2, VPS13B, OBSCN, PICALM, GBF1, HNMT, SLC4A4, PREPL, ADNP, MYLK2, GPX1, HSD17B8, SOCS3, RIPK2, TKT

Column: 12920_2022_1306_MOESM3_ESM.xlsx-GO_gene_sets_used_in_the_GSEA-Unnamed_430
Caption: Additional file 3. GO and KEGG gene sets used in the GSEA
Genes (76): ABCG1, TUBB2B, BMP2, FANCG, DOT1L, KATNAL1, GSTO1, CUL4B, EIF2AK3, ABCB11, TBPL1, DCLRE1C, NSMAF, DNAJC6, PLA2G10, SLC35C1, ZP3, PLA2G6, MTMR1, TCN2, FGF18, CUL1, GRIP2, SLC1A4, CDK10, TOR1AIP1, RPS26, KIF3B, PPFIA3, UROS, FGA, MIXL1, RREB1, FASTKD4, RAD51C, CCND2, WWOX, DDHD1, CREG1, CTBP1, HYAL2, NGLY1, SEMA5A, APOL1, ZC3H12A, CBFB, MAP4K4, BRIP1, AGPS, MAFB, RNF113A, NHERF1, HSPBAP1, CDC42, PLOD3, PGS1, CDH23, ZC3H14, ANAPC1, ELN, NCOR1, PLCB3, RAB11B, USP27X, CA6, RFWD3, CAPZA2, HESX1, SNRPN, BRCA2, GPR65, GMPS, FTO, BSN, CAV1, CEP135

Column: 12920_2022_1306_MOESM3_ESM.xlsx-GO_gene_sets_used_in_the_GSEA-Unnamed_431
Caption: Additional file 3. GO and KEGG gene sets used in the GSEA
Genes (73): SAMD9, LDB1, ARID1B, RPL35, BTRC, OGFOD2, CHMP4C, CACNA1D, L3MBTL3, CAPZB, EIF2AK3, SF3B1, RP1L1, BFSP2, ABCB6, PLA2G10, CNTNAP4, ALDH4A1, WASL, CHD8, BBS12, TBCE, DTNBP1, ZC3H12A, IL17RC, ST3GAL5, FASTKD3, NRP1, ENTPD1, FGFRL1, PEX11B, IQSEC1, CD34, FANCA, PIGV, CHSY1, IQGAP1, PEX10, PDGFD, PUS3, TSPAN7, AP3B1, EED, CACNA1B, CAV1, IFT81, PITPNM1, FBXL4, DAP3, CROCC, FANCG, CYB5A, EDF1, ATP6V0E1, RIMS2, JAM3, CD28, DYRK1A, MAPK8IP1, B4GALT4, TSPAN14, ZNF644, HAVCR2, LRSAM1, NCK2, RTTN, SPAG9, TMTC4, NCOR2, RPS29, SLC6A9, DUSP16, CAV2

Column: 12920_2022_1306_MOESM3_ESM.xlsx-GO_gene_sets_used_in_the_GSEA-Unnamed_432
Caption: Additional file 3. GO and KEGG gene sets used in the GSEA
Genes (74): CD84, CD38, CAV3, OPA1, RPL31, CASP8, STEAP4, PEX11A, BCORL1, SEMA3E, MTMR2, EPC1, FZD6, B3GALNT2, KMO, IKBKG, ANKRD27, SMARCA2, CELSR1, CBR1, MTRF1, ROCK2, CCDC22, ALDH1A2, TRIT1, ENTPD6, USP27X, SKI, KALRN, NUMB, HS6ST1, ACVR1B, AMN, CD74, TRIP11, SLBP, CHAC1, TCOF1, AP3B1, TLR4, B4GALT3, EXT2, ASRGL1, TUBA1A, COX5A, PITX2, KLF4, HOOK3, GAL3ST3, PORCN, RPS26, TTC19, FANCA, RREB1, KIF23, BRCA2, ALKBH1, ZC3H8, CCND3, LMBRD1, MED12, CACNB3, SOCS3, TGFBR2, MFN2, SMOC1, IFT81, CASK, PSMF1, CHD6, ATG5, CUL4B, ILKAP, IRS2

Column: 12920_2022_1306_MOESM3_ESM.xlsx-GO_gene_sets_used_in_the_GSEA-Unnamed_433
Caption: Additional file 3. GO and KEGG gene sets used in the GSEA
Genes (74): FOSL1, FZD7, HSF4, BAG5, ENTPD3, WWOX, VAMP3, PLAG1, CBLB, ACSL4, EGR2, WDR1, MDM4, SUPT3H, RNF168, BANF1, CCNE1, CYBRD1, HIRA, SETD3, WAC, AMN, MYD88, MRPL24, CASK, CDC42BPB, NUP155, ADAM9, TIMELESS, DGKZ, NPFF, SLC4A4, LATS1, DNMT3A, MALL, PRKRA, CXCR4, PAX2, RPS27, GGH, CDK5R1, MUS81, ALX3, MOCS2, PHLDB2, ATP6V1E2, ARL3, ROCK2, TCF4, RAB11FIP3, CAV1, PORCN, BRPF1, SGPP1, STX11, GUCA1C, RAB3D, GALNS, IFT140, BBS4, MBD2, ADAMTS1, TRIP13, SECISBP2, DYSF, XPA, B4GALT2, ULK1, PIGL, CASQ1, KLF11, PLOD3, MADCAM1, CRX

Column: 12920_2022_1306_MOESM3_ESM.xlsx-GO_gene_sets_used_in_the_GSEA-Unnamed_434
Caption: Additional file 3. GO and KEGG gene sets used in the GSEA
Genes (74): KMO, OFD1, SYT3, PRKACG, GDPD5, ALG1, FGFRL1, LDB1, NUP214, MYH3, CAPN3, HEXA, DOC2B, VPS4B, NOC4L, SPAG6, CCNB2, BCL10, VNN1, CLDN6, GSC, MYO1E, CBR1, PLCH2, CNOT8, LCOR, POLR1A, ARHGDIA, EIF5B, CCNF, RARB, DKK1, RIMS3, SET, HOXA1, UBE3B, L2HGDH, CRELD1, NARS2, SLC29A3, HDAC4, NCK2, WAC, LHX4, CAV2, MCFD2, BTRC, FOXH1, SNAP29, COL18A1, CADPS, CD36, B3GALNT1, IL11RA, SMARCA5, POR, GTPBP1, LMTK1, COL9A1, PIAS2, PMS1, HYAL2, WT1, TRIM5, ARHGAP24, CUBN, MATR3, MEN1, FAT4, NPHP3, OR13A1, ARSB, SCEL, BAG3

Column: 12920_2022_1306_MOESM3_ESM.xlsx-GO_gene_sets_used_in_the_GSEA-Unnamed_435
Caption: Additional file 3. GO and KEGG gene sets used in the GSEA
Genes (73): SVIL, TNFSF18, MAD2L1BP, ECE1, IKBKE, RFWD3, GAB2, CLDN2, B3GALT2, RAD51C, CBS, ZNF148, GALNT2, PAPSS2, AP3B2, USP8, TEAD2, RASAL1, PLA2G12A, SCD5, CHRNA3, FOXJ1, SPIRE2, SAMD9, OGT, CBFA2T3, ACVR1, ACADSB, SLC1A4, OR2H2, SKIC8, NPFF, FOXH1, SLC4A8, CPNE3, HMGA2, COL9A2, TOX, TAOK2, WDR45, KYNU, ZC3H12A, MRPL24, VPS13D, WWOX, PEX1, UBL4A, CES2, CACNA1B, SHANK3, MECP2, FEZ1, CHRNA6, SCO2, NUP93, CD69, CAV1, CAV3, CD79B, TUBB3, ZCCHC3, IQGAP1, NHERF1, TRIM24, GANAB, AHNAK, MBTPS1, CASP3, ADAMTS10, ENTPD5, DOCK6, CD44, CTDP1

Column: 12920_2022_1306_MOESM3_ESM.xlsx-GO_gene_sets_used_in_the_GSEA-Unnamed_436
Caption: Additional file 3. GO and KEGG gene sets used in the GSEA
Genes (73): F5, PICALM, CPNE1, CCNE1, PUM1, MRPL24, MDC1, BBS7, ANXA11, FH, CLDN1, RPL35, RPL23, EBF3, OR52N1, CUL3, FANCG, AP3B1, NKAP, FGF23, AP3D1, RUNX3, KALRN, NPFF, FAT4, FOXRED2, KIF3B, CAMK1, EBAG9, CD38, POU3F4, NRP1, ULK2, CPEB4, INS, MAP2K2, HMBS, HPS4, STX11, SREBF1, OCRL, PRKRIP1, RUNX1, UBE3B, PEX1, BTRC, BRSK1, TTLL4, CBX2, CCNG1, PAPSS1, JAM3, ACSBG2, CCDC62, ADNP, NEK9, CUL7, FBXL4, LATS1, APOLD1, B3GALT1, PRKRA, TBX22, APOBEC3B, TUBB3, ALDH1A2, SV2A, HK1, IKBKE, DHCR24, RAB11A, LAS1L, EDEM1

Column: 12920_2022_1306_MOESM3_ESM.xlsx-GO_gene_sets_used_in_the_GSEA-Unnamed_437
Caption: Additional file 3. GO and KEGG gene sets used in the GSEA
Genes (72): RPS29, RAB11A, GMNN, PLOD3, BECN1, BGN, PPM1F, ENTPD4, RAB11FIP3, MYOCD, SNIP1, SYTL4, CEP57, CCRL2, IL33, TNIK, OR4F5, XRCC4, FXR1, RTTN, CTHRC1, MMRN2, SEMA5A, CHD4, PARD6B, CLDN9, SKAP1, FANCA, MAP1B, FZD9, FPGT, MST1, SCGB3A1, CEP135, CUBN, GP6, ATP6V0D1, PCGF1, PLEKHM1, HDAC3, UNC5C, MKS1, PTGES2, SLC4A4, GPR35, PLCG2, ABTB1, G6PC3, IL1RAPL1, ACVR1, JAM3, MYH3, CACNA1B, NKAP, NR1H4, PER2, FATE1, SLK, AP1M1, ZNF503, CCNG2, KIF2B, CAMK2G, ARHGAP24, CRAT, AKAP12, RPS20, CEP164, MATR3, MYH11, KMO, KREMEN1

Column: 12920_2022_1306_MOESM3_ESM.xlsx-GO_gene_sets_used_in_the_GSEA-Unnamed_438
Caption: Additional file 3. GO and KEGG gene sets used in the GSEA
Genes (70): NTN1, CBFB, VPS13B, MGAM, NHERF1, PSMD6, GNS, ZC3H14, CCNH, ISG20L2, IFT20, ISCA1, DNAJA3, CLSTN3, EBF3, NTNG2, FANCA, MFN2, BBS12, RNF8, ACVR1, HSD3B7, ARSG, CBLB, PER2, MYD88, NOG, PHYH, NOL3, MAP2K2, RAB34, DTNBP1, RPS26, OR4K1, ATP6V1F, CCM2, TRIP4, KIAA0319, CAV1, AARSD1, ESPL1, NUP155, ADAR, RASSF2, THSD4, PIGQ, HLA-DRB1, PHGDH, TAF4B, VNN2, SEMA5A, PARS2, NCOR1, RPS6KA3, KNTC1, GCM1, HERPUD1, ALG14, AP3D1, ITCH, GYPC, SNAP23, PPP1R9B, AKR1C3, FBXL4, HIRIP3, RPL31, ANP32A, RPL26, BCORL1

Column: 12920_2022_1306_MOESM3_ESM.xlsx-GO_gene_sets_used_in_the_GSEA-Unnamed_439
Caption: Additional file 3. GO and KEGG gene sets used in the GSEA
Genes (72): ATN1, SLC35C1, SEMA7A, NUP85, ZNF335, PGLYRP1, HDAC4, CD74, HPS4, PIGN, BCORL1, STK24, IRF5, ALPL, TP53INP1, LRIG2, GMNN, MELK, SOCS6, STX8, HIP1R, NAPA, ABCB11, RPS27, SNPH, DERL3, CEP57, CEP290, FATE1, POM121, TBX15, SYNJ1, IL1RAPL1, BRCA2, PCDHA9, VAMP8, PHLDB2, CALCA, IMPG2, FXR1, TRIP4, IFT20, PDHX, PARP10, NCOA1, BRSK2, HIRA, VNN1, JAM3, MAP3K7, LAS1L, TAF15, LOXL3, PIP5K1A, ARSB, CD164, DNMT3A, MTHFR, FOXP1, PYGO2, NDUFS1, TUBGCP2, SLC25A19, VPS13D, GUCA1C, RPP21, LMX1B, DOK2, HAP1, ESAM, CCM2, LMO4
